Paper: PMC10590002
Gene lists read by software from the paper's tables and supplementary files (Rummagene). Names were converted to human gene symbols, whatever the organism studied; row order is not kept.

Column: 12920_2023_1586_MOESM1_ESM.docx-0-Gene
Caption: for detecting CGG repeat expansions. The PCR mix with a total reaction volume of **1**  Additional file 1: Supplementary Table 1. Primer sequences for PCR. Supplementary Table 2. Statistics of long-read whole-genome sequencing for participants in this study. Supplementary Table 3. Top10 short tandem repeats with highest score identified by ONT sequencing data. Supplementary Table 4. Top10 short tandem repeats with highest score identified by ONT sequencing data. Supplementary Table 5. The characteristics of controls who contributed muscle tissue. Supplementary Figure 1. No repeat expansions in PABPN1, LRP12, GIPC1 and NOTCH2NLC were detected in patient III-39.No repeat expansions in PABPN1 were detected with PCR and Sanger sequencing.No repeat expansions in LRP12 were detected by PCR and RP-PCR.No repeat expansions in GIPC1 were detected by PCR and RP-PCR.No repeat expansions in NOTCH2NLC were detected by PCR and RP-PCR. Supplementary Figure 2. The CGG repeat expansion in the 5’UTR of RILPL1 identified by PacBio CCS reads was consistent with ONTand uninterrupted CGG repeat expansions while no other repeat form was detected. Supplementary Figure 3. RP-PCR and AL-PCR analysis for additional family membersand frequency distribution of CGG repeat units in RILPL1 among 1,000 healthy controls. Supplementary Figure 4. Gene annotation track from NCBI, UCSC, and GENCODE present traditional gene structures of RILPL1. While RNA ESTs, RNA-seq, and CAGE-seq provided evidences that RIPL1 gene transcription might initiate from an upstream TSS and include expanded CGG repeats as part of its 5’UTR. Supplementary Figure 5. RNA expression level from Consensus dataset, HPA dataset, and GTEx dataset show that RILPL1 is highly expressed in muscle and brain tissues
Genes (5): PABPN1, RILPL1, LRP12, NOTCH2NLC, GIPC1

Column: 12920_2023_1586_MOESM1_ESM.docx-2-Gene
Genes (9): ERMP1, ABRACL, MYL10, NKD1, RILPL1, HTATSF1, PTGIR, TDRD7, PNMA3

Column: 12920_2023_1586_MOESM1_ESM.docx-3-Gene
Genes (7): ABRACL, CFAP52, PTGIR, RILPL1, JAK1, NKD1, MYL10
